Paper: PMC11311417
Source: Rummagene, which extracts columns of genes from supplementary tables. Genes are given as human symbols even where the study used another organism, and not in the table's order.

Column: ijms-25-08167.nxml-Table_3-Gene
Genes (14): ADORA1, BCAS3, CELSR2, DDIT4, HSPA13, IER3, IGF1R, PGR, PHF19, RUNX2, SLC7A11, SLC7A2, SLC7A5, STC2

Column: ijms-25-08167.nxml-Table_4-Gene
Genes (15): ADORA1, CCNA2, CDK1, CEACAM5, CYP1A1, DDIT4, FKBP4, IER3, KLHL24, PGR, SFPQ, SLC7A11, SLC7A5, STC2, TFAP2C

Column: ijms-25-08167.nxml-Table_5-Gene
Genes (22): CCNE1, CCNG2, CD55, CEACAM5, CEBPA, CYP1A1, DDIT4, FOSL2, HSPA13, IGF1R, KLHL24, KRT19, MAP1B, PRKCD, RUNX2, SFPQ, SLC7A11, SLC7A2, SLC7A5, STC2, TNFAIP2, VEGFA
